Gene lists read by software from the paper's tables and supplementary files (Rummagene). Names were converted to human gene symbols, whatever the organism studied; row order is not kept.

Genes (7): BCL6, CEBPB, CFD, CXCL5, LIMK1, MAPK14, MYD88
Column: ijms-25-01080.nxml-Table_1-Common_across_All_Cancers

Genes (7): ALOX5, NOD2, TLR1, TLR4, TLR5, TLR8, TYROBP
Column: ijms-25-01080.nxml-Table_1-Up-Regulated

Genes (9): CCR7, CD40, CD40LG, CXCL8, ELK1, HMGN1, IL23A, IL7, NLRP3
Column: ijms-25-01080.nxml-Table_1-Down-Regulated

Genes (7): CCR4, LTB, MAPKAPK5, MYC, PRKCA, TCF4, TRADD
Column: ijms-25-01080.nxml-Table_1-Unnamed_3

Paper: PMC10816540
